Paper: PMC11447177
Gene lists read by software from the paper's tables and supplementary files (Rummagene). Names were converted to human gene symbols, whatever the organism studied; row order is not kept.

Column: 262_2024_3842_MOESM2_ESM.docx-0-Alteration
Genes (8): ARID1A, ATM, BAP1, CDKN2A, IDH1, KRAS, STK11, TP53
